Paper: PMC3737378
Gene lists read by software from the paper's tables and supplementary files (Rummagene). Names were converted to human gene symbols, whatever the organism studied; row order is not kept.

Column: v1.xml-Table-Protein
Genes (8): HIGD1A, HIGD1B, IFI27L1, TMEM141, TMEM14A, TMEM14C, UCP2, VDAC1
